Paper: PMC6895189
Source: Rummagene, which extracts columns of genes from supplementary tables. Genes are given as human symbols even where the study used another organism, and not in the table's order.

Column: 41598_2019_54838_MOESM1_ESM.docx-0-Gene_Symbol
Caption: introduced by the de novo assembler or by the read correction tools (Supplementary Text **S1**)  Supplementary information
Genes (25): LZTS3, CLIC1, IGSF9B, PEF1, MCM6, TST, PIK3CG, HTR5A, ARID1A, GOLGA3, NHS, PLCB4, ERBB2, CDK16, BEX3, PUF60, FZD10, APBB1, WFIKKN2, CHRDL1, PDZD11, TGM6, RPS6KA6, CPLX2, TENM1
